Source: Rummagene, which extracts columns of genes from supplementary tables. Genes are given as human symbols even where the study used another organism, and not in the table's order.

Genes (10): CD14, CD19, CD27, CD4, CD8A, CEACAM8, FCGR3B, IL7R, NCAM1, SELL
Column: BLOODA_ADV-2026-021450-mmc1.pdf-0-Marker

Paper: PMC13782885
